Gene lists read by software from the paper's tables and supplementary files (Rummagene). Names were converted to human gene symbols, whatever the organism studied; row order is not kept.

Genes (5): ADK, DMPK, GC, HJV, LIAS
Column: JLCD-60-0-s001.docx-3-Reviewer_1_initial

Paper: PMC12254717
